Paper: PMC13709585
Source: Rummagene, which extracts columns of genes from supplementary tables. Genes are given as human symbols even where the study used another organism, and not in the table's order.

Column: v1.xml-Table_3-Gene
Genes (5): ADRM1, B3GAT3, GGTA1, HERPUD1, RNF138
